Paper: PMC9117275
Source: Rummagene, which extracts columns of genes from supplementary tables. Genes are given as human symbols even where the study used another organism, and not in the table's order.

Column: 41419_2022_4921_MOESM1_ESM.docx-0-Reference
Caption: purification, we identified AK2 as a candidate for a BRAF–associated protein (Fig. 1A, Fig. **S1A**)  Supplementary Information
Genes (13): ACTBL2 AK2 BRAF DBN1 HSPA1A HSPA5 HSPA8 HSPD1 JUP MYH9 MYO1C POTEE TPM4
